Paper: PMC7007292
Source: Rummagene, which extracts columns of genes from supplementary tables. Genes are given as human symbols even where the study used another organism, and not in the table's order.

Column: oncotarget-11-535-s004.xlsx-Dasatinib_profile-Unnamed_2
Genes (46): ABL1 ABL2 BRAF COQ8A CSK DDR1 EGFR EPHA2 EPHB2 EPHB4 FRK GAK ILK JAK1 LIMK1 LIMK2 LIMS1 LYN MAP2K5 MAP3K1 MAP3K2 MAP3K20 MAP3K4 MAP4K5 MAPK14 PARVA PARVB PKMYT1 RIPK2 RSU1 RTL1 SIK1 SIK2 SRC TEC TGFBR1 TNIK TNK2 TYK2 YES1 YWHAB YWHAE YWHAG YWHAH YWHAQ YWHAZ

Column: oncotarget-11-535-s004.xlsx-Dasatinib_Beads-Unnamed_2
Genes (1510): AAAS AARS1 ABCA3 ABCB1 ABCB10 ABCB6 ABCB7 ABCB8 ABCC1 ABCC10 ABCC3 ABCC4 ABCD1 ABCD3 ABCE1 ABHD12 ABL1 ABL2 ABTB2 ACAD9 ACADM ACADS ACADSB ACADVL ACAT1 ACBD5 ACLY ACO2 ACSL3 ACSL5 ACTG1 ACTN1 ACTN4 ACVR1 ACVR1B ACVR2A ADAM10 ADCK1 ADCK2 ADCK5 ADGRG1 ADGRL2 ADK ADRM1 ADTRP AFG3L2 AGK AGO2 AGPAT2 AGPAT3 AGPAT5 AGPS AHCTF1 AHCY AHNAK AIFM1 AIFM2 AIG1 AIMP2 AK2 AKAP8L AKR1B1 AKR1B10 ALDH18A1 ALDH3A2 ALDOA ALG1 ALG2 ALG3 ALG6 ALYREF AMFR ANKLE2 ANKRD30A ANO10 ANO6 ANP32A ANP32B ANXA1 ANXA4 ANXA5 AP3D1 APEX1 APH1A APH1B APOOL APRT ARAF ARCN1 ARF4 ARFGEF1 ARFGEF2 ARHGDIA ARL1 ARL10 ARL6IP5 ARLN ARMH3 ARV1 ASPH ASS1 ATAD1 ATG9A ATIC ATL3 ATM ATP12A ATP13A1 ATP13A3 ATP1A1 ATP1B1 ATP1B3 ATP2A2 ATP2B1 ATP2B3 ATP2B4 ATP2C1 ATP5F1A ATP5F1B ATP5F1C ATP5F1D ATP5IF1 ATP5ME ATP5MG ATP5MK ATP5PB ATP5PD ATP5PF ATP5PO ATP6AP2 ATP6V0A1 ATP6V0D1 ATP6V0D2 ATP6V1A ATP6V1H ATP9A ATP9B ATR AUP1 AURKA AURKB B3GALT6 B3GAT3 BAX BCAP31 BCLAF1 BDH1 BFAR BID BMPR1A BNIP1 BRAT1 BRI3 BRI3BP BSG BST2 BZW1 BZW2 C1GALT1 C1QBP CACYBP CAD CALR CALU CAMK2D CAMLG CAND1 CAND2 CANX CAP1 CAPG CAPN1 CAPN2 CAPNS1 CAPZA1 CAPZA2 CAPZB CARD19 CASD1 CAV1 CAV2 CAVIN1 CCDC127 CCDC27 CCDC47 CCDC88A CCT2 CCT3 CCT4 CCT5 CCT6A CCT7 CCT8 CD44 CD81 CD9 CDC37 CDC42 CDC50A CDC73 CDH17 CDIPT CDK1 CDK6 CDKL3 CDS2 CELSR1 CEPT1 CERS2 CERS6 CFAP161 CFAP263 CFL1 CGN CHCHD3 CHCHD6 CHP1 CHPF2 CHPT1 CHST15 CIAO2B CIP2A CISD1 CISD2 CISD3 CKAP4 CLCN3 CLDN1 CLDN2 CLDN4 CLIC1 CLIC3 CLN6 CLN8 CLPTM1 CLPTM1L CLTA CLTC CMTM7 CNBP CNEP1R1 CNIH4 CNN2 CNN3 CNNM3 CNOT1 CNOT2 CNOT9 COA3 COG1 COG2 COG3 COG4 COG5 COG6 COG7 COG8 COL6A1 COMT COPA COPB1 COPB2 COPE COPG1 COPG2 COQ5 COQ8A COQ8B CORO1C COX11 COX15 COX16 COX18 COX20 COX4I1 COX5A COX5B COX6B1 COX6C COX7A2 COX7A2L COXFA4 CPM CPOX CPT1A CPT1C CRELD1 CRKL CRLS1 CS CSE1L CSK CSNK2B CTNNB1 CTSA CTSB CTSD CTTN CTTNBP2NL CYB5D2 CYB5R3 CYBA CYC1 CYCS CYFIP1 CYP27A1 DAD1 DAZAP1 DBI DBNL DCD DCK DDB1 DDOST DDR1 DDX17 DDX20 DDX5 DDX6 DECR1 DEGS1 DEK DERA DERL1 DERL2 DGAT1 DHCR7 DHRS3 DHRS7B DHX15 DHX9 DLAT DLST DNAAF5 DNAJA1 DNAJA2 DNAJA3 DNAJB11 DNAJB12 DNAJB2 DNAJB6 DNAJC10 DNAJC11 DNAJC13 DNAJC19 DOLK DOP1B DPM1 DPM3 DPY19L1 DPYSL2 DRAP1 DSC1 DSG1 DSP DUT DYM DYNC1H1 DYNC1I2 DYNC1LI1 DYNC1LI2 DYNC2H1 DYNLT1 EBP ECE1 ECI1 ECSIT EEF1D EEF1G EEF2 EFR3A EGFR EI24 EIF3A EIF3B EIF3E EIF3L EIF4B EIF4H ELOC ELOVL1 ELOVL2 ELOVL4 ELOVL5 EMC1 EMC2 EMC3 EMC4 EMC7 EMC8 EMD ENDOD1 ENO1 EPG5 EPHA2 EPHB2 EPHB3 EPRS1 ERAP1 ERGIC1 ERH ERLIN1 ERLIN2 ERMP1 ERP29 ERP44 ESD ESYT1 ESYT2 ETFA ETFB EXOC1 EXOC2 EXOC4 EXOC6 EZR FAABTP FAAH FADS1 FADS3 FAF2 FAM20B FAM8A1 FANCA FANCD2 FANCG FANCI FAR1 FARSB FASN FASTKD4 FASTKD5 FDPS FECH FIS1 FITM2 FLNA FLNC FLOT1 FLOT2 FLVCR1 FN1 FRK FSCN1 FTH1 FUBP1 FUBP3 FUS FZD2 G3BP1 G6PC3 G6PD GAK GALNT2 GALNT7 GANAB GAPDH GART GBF1 GCDH GCN1 GEMIN4 GEMIN5 GET1 GFPT1 GGCX GHITM GLG1 GLUL GMPS GNB1 GOLIM4 GOLM1 GOLT1B GOT2 GPAA1 GPAT4 GPC4 GPI GPNMB GPR155 GPR180 GSTO1 GSTP1 GTF2F1 H1-0 H4C1 HACD2 HACD3 HACL2 HADHA HADHB HAT1 HAX1 HBZ HCCS HDAC6 HEATR1 HEATR5A HEATR6 HGSNAT HIGD1A HIP1R HK2 HKDC1 HLA-A HLA-B HLA-C HLA-F HLTF HM13 HMGB1 HMGB2 HMOX2 HNRNPA1 HNRNPA2B1 HNRNPA3 HNRNPAB HNRNPC HNRNPD HNRNPF HNRNPH1 HNRNPH2 HNRNPH3 HNRNPK HNRNPL HNRNPM HNRNPU HNRNPUL1 HSD17B10 HSD17B12 HSD17B2 HSD17B4 HSD17B7 HSDL2 HSP90AA1 HSP90AB1 HSP90B1 HSPA1A HSPA4 HSPA5 HSPA6 HSPA8 HSPA9 HSPB1 HSPD1 HSPE1 HSPH1 HYOU1 HYPK IARS1 ICMT IDH2 IER3IP1 IFI30 IGF2BP3 IGF2R IGSF8 IL1RAP ILF3 ILK IMMT INTS12 INTS2 INTS4 INTS5 INTS7 INTS8 IPO11 IPO13 IPO4 IPO5 IPO7 IPO8 IPO9 IQGAP1 IQGAP2 ITGA3 ITGA4 ITGB1 ITGB3 ITGB4 ITM2C ITPR3 JAGN1 JAK1 JUP KARS1 KCNMA1 KDELR1 KDELR2 KDELR3 KDSR KHDRBS1 KHSRP KIAA2013 KIDINS220 KLHL31 KMT2A KNTC1 KPNB1 KRT18 KRT19 KRT6B KRTCAP2 KTN1 LACTB LAMC3 LAMP1 LANCL1 LANCL2 LARS1 LAS1L LASP1 LBR LCP1 LDHA LDHB LEMD2 LEPROT LETMD1 LGALS1 LGMN LGR5 LIMK1 LIMK2 LIMS1 LMAN1 LMAN2 LMBRD2 LMF2 LMNA LMNB1 LMNB2 LONP1 LPAR1 LPCAT1 LPCAT3 LPCAT4 LPGAT1 LRP1 LRPPRC LRRC59 LTN1 LYN LYPLA2 MAGT1 MAN1B1 MAP1B MAP2K5 MAP3K1 MAP3K2 MAP3K20 MAP3K3 MAP4K5 MAPK11 MAPK14 MAPRE1 MARCKSL1 MAT2A MATR3 MBD2 MBNL1 MBOAT1 MBOAT7 MBTPS2 MCM2 MCM3AP MCM4 MCM5 MCM6 MCM7 MCU MCUB MCUR1 MDH1 MDH2 MDN1 MED20 MED23 MED24 MET MFAP1 MFN2 MFSD8 MGAT4B MGST1 MGST3 MICOS10 MICOS13 MIF MIMS1 MIPOL1 MKRN3 MLEC MLF2 MLLT11 MLST8 MMGT1 MMS19 MMS22L MON2 MPC2 MPDU1 MPV17 MPV17L2 MROH1 MRPL22 MRPL3 MRPL41 MRPS21 MSH6 MSN MT-CO1 MT-CO2 MT-ND1 MT-ND4 MTCH2 MTDH MTFP1 MTHFD1 MTLN MTOR MTPN MTX1 MTX2 MTX3 MYADM MYBBP1A MYH10 MYH14 MYH9 MYL6 MYLK MYO1B MYO5A MYOF NANS NAP1L1 NAPRT NASP NBAS NCAPG NCAPG2 NCAPH NCBP1 NCBP2 NCDN NCKAP1 NCLN NCOA2 NCSTN NDC1 NDFIP2 NDUFA10 NDUFA11 NDUFA2 NDUFA6 NDUFA7 NDUFA8 NDUFA9 NDUFB10 NDUFB3 NDUFB4 NDUFB5 NDUFB8 NDUFB9 NDUFS1 NDUFS2 NDUFS3 NDUFS5 NDUFS6 NDUFS7 NDUFS8 NDUFV1 NDUFV2 NEIL3 NEMP1 NF1 NLK NLRX1 NMB NME3 NNT NOC2L NOL4 NOL9 NOLC1 NOM1 NONO NOP56 NOP58 NPC1 NPEPPS NPM1 NPM3 NQO1 NRM NSDHL NSF NSUN2 NT5DC2 NUCLEOLIN NUDC NUDT5 NUMA1 NUP107 NUP133 NUP155 NUP160 NUP188 NUP205 NUP210 NUP35 NUP85 NUP93 NUP98 NUSAP1 OCIAD1 OCIAD2 OCLN OGDH OLA1 OPA1 ORMDL3 OSBPL3 OSBPL8 OSTC OTUB1 OXA1L P4HA1 P4HA2 P4HB PA2G4 PABPC1 PABPN1L PAICS PAM16 PARK7 PARL PARP1 PARS2 PARVA PARVB PCBP1 PCID2 PCNA PCNX3 PDCD5 PDCD6 PDCD6IP PDHB PDIA3 PDIA4 PDIA6 PEBP1 PEF1 PEX1 PEX10 PEX11B PEX12 PEX13 PEX16 PEX26 PEX3 PEX6 PFAS PFKL PFKP PFN1 PGAM5 PGAP1 PGD PGK1 PGRMC1 PGRMC2 PHB1 PHB2 PHGDH PHKA1 PI4KA PIEZO1 PIGB PIGG PIGH PIGK PIGM PIGO PIGQ PIGS PIGT PIGU PIGW PIK3R4 PIP4P1 PKM PKMYT1 PLD3 PLEC PLGRKT PLP2 PLSCR1 PLXNB2 PNPLA6 POMT1 PON2 PORCN PPA1 PPAT PPIA PPIB PPM1G PPP1CB PPP2R5D PPT1 PRAF2 PRDX1 PRDX2 PRDX4 PRDX6 PREB PRKCSH PRKDC PRPF40A PRPF8 PSAT1 PSEN1 PSEN2 PSENEN PSMA1 PSMA2 PSMA3 PSMA4 PSMA5 PSMB1 PSMB2 PSMB3 PSMC1 PSMC2 PSMC3 PSMC4 PSMC5 PSMC6 PSMD1 PSMD12 PSMD2 PSMD8 PSME1 PSME2 PTBP1 PTDSS1 PTDSS2 PTGES3 PTGFRN PTK7 PTMA PTMS PTPMT1 PTPN13 PUM1 PUM2 PXMP4 PYCR1 PYCR3 QPCTL QSOX2 RAB10 RAB13 RAB14 RAB18 RAB1A RAB21 RAB2A RAB5B RAB5C RAB7A RAB8A RABL3 RACK1 RAD23B RAN RANBP1 RANBP2 RANBP6 RANGAP1 RARS1 RBBP4 RBM14 RBM3 RCE1 RCN1 RCN2 RDH10 REEP5 RELCH RELN RER1 RFC3 RFT1 RHBDD1 RHOA RIF1 RINT1 RIPK2 RMDN3 RMND1 RMND5A RNF121 RNF139 RNF145 RNF170 RNF213 RNH1 ROMO1 RPAP1 RPL10 RPL10A RPL11 RPL12 RPL13 RPL14 RPL17 RPL22 RPL22L1 RPL23 RPL23A RPL24 RPL27 RPL27A RPL3 RPL30 RPL31 RPL35 RPL38 RPL5 RPL7 RPL7A RPL8 RPLP1 RPLP2 RPN1 RPN2 RPS10 RPS11 RPS12 RPS13 RPS14 RPS15A RPS16 RPS18 RPS19 RPS20 RPS21 RPS23 RPS25 RPS27L RPS28 RPS29 RPS3 RPS3A RPS4X RPS5 RPS6 RPS7 RPS8 RRAS2 RRBP1 RRM1 RRM2B RRP12 RSU1 RTCB RTF1 RTL1 RTN3 RTN4 RTTN RUFY1 RUSF1 RUVBL1 RUVBL2 S100A10 S100A11 S100A2 S100A6 S100A9 SAAL1 SAMM50 SCAMP1 SCAMP2 SCAMP3 SCAMP4 SCARB2 SCEL SCFD1 SCLY SCO1 SCO2 SDF2L1 SDF4 SDHA SDHB SEC22A SEC22B SEC23A SEC61A1 SEC61A2 SEC61B SEC61G SEC63 SEL1L SELENOI SELENOT SEMA7A SEMG1 SERBP1 SERINC1 SERPINE1 SERPINH1 SET SF1 SF3A1 SF3B1 SF3B3 SFN SFPQ SFXN1 SFXN2 SFXN3 SFXN5 SGPL1 SGPP1 SGTA SH3BGRL3 SH3BP4 SHMT2 SIGMAR1 SIK1 SIK2 SLC11A2 SLC12A9 SLC15A4 SLC16A1 SLC16A13 SLC16A3 SLC18A3 SLC1A3 SLC1A4 SLC1A5 SLC20A1 SLC20A2 SLC22A1 SLC23A2 SLC24A2 SLC25A1 SLC25A10 SLC25A11 SLC25A12 SLC25A13 SLC25A17 SLC25A21 SLC25A22 SLC25A24 SLC25A3 SLC25A32 SLC25A35 SLC25A4 SLC25A40 SLC25A46 SLC25A5 SLC25A6 SLC26A2 SLC26A6 SLC27A1 SLC2A1 SLC2A2 SLC30A5 SLC30A6 SLC30A7 SLC30A9 SLC31A1 SLC33A1 SLC35B2 SLC35B3 SLC35B4 SLC35E1 SLC35F2 SLC35G1 SLC38A1 SLC38A10 SLC38A7 SLC38A9 SLC39A1 SLC39A10 SLC39A14 SLC39A6 SLC39A7 SLC3A2 SLC46A1 SLC47A1 SLC4A2 SLC4A4 SLC5A6 SLC61A1 SLC66A3 SLC6A8 SLC7A1 SLC7A11 SLC7A5 SLC9A6 SLC9A7 SLCO4A1 SLMAP SMC2 SMC4 SMDT1 SMIM7 SMPD2 SMPD4 SNAP91 SND1 SNRPD2 SNRPD3 SNRPE SNRPF SOAT1 SOD1 SOD2 SORT1 SPCS2 SPCS3 SPG7 SPINT2 SPNS1 SPR SPTAN1 SPTBN1 SPTLC1 SPTLC2 SQOR SQSTM1 SRBD1 SRC SRD5A3 SRP14 SRPRB SRRM2 SRSF1 SRSF3 SRSF4 SRSF6 SRSF7 SRSF9 SSB SSBP1 SSR1 SSR3 SSR4 SSRP1 ST7 STARD3 STARD3NL STEAP3 STIM1 STIP1 STK17B STK36 STMN1 STMN2 STOM STOML2 STON2 STT3A STT3B STX17 STX18 STX5 SUB1 SUMO1 SUN2 SUPT16H SURF4 SYNE2 SYNGR1 SYNGR2 SYNJ2BP SYPL1 SYVN1 TAGLN2 TALDO1 TAP1 TAP2 TARBP1 TARDBP TBC1D8B TBC1D9B TBCA TBCD TBL2 TCP1 TEC TECR TELO2 TESK1 TEX10 TEX261 TFG TFIP11 TFRC TGFBR1 TGM2 THADA THEM6 THRAP3 TIAL1 TIMM10 TIMM10B TIMM13 TIMM17A TIMM17B TIMM29 TIMM44 TIMM50 TIMM9 TIMMDC1 TKT TLCD3A TLN1 TM2D3 TM7SF2 TM9SF1 TM9SF2 TM9SF3 TM9SF4 TMBIM6 TMCO1 TMED1 TMED10 TMED2 TMED4 TMED5 TMED9 TMEM106B TMEM11 TMEM115 TMEM120A TMEM120B TMEM126A TMEM143 TMEM147 TMEM14C TMEM160 TMEM161A TMEM161B TMEM165 TMEM184B TMEM184C TMEM201 TMEM205 TMEM209 TMEM245 TMEM258 TMEM33 TMEM35B TMEM38B TMEM39A TMEM41A TMEM43 TMEM50A TMEM63A TMEM63B TMPO TMTC3 TNFRSF12A TNK2 TNPO1 TNPO2 TNPO3 TOMM22 TOMM40 TOMM70 TOP1 TOR1AIP1 TP53I11 TPCN1 TPI1 TPM3 TPP1 TPR TPRA1 TPT1 TRA2A TRA2B TRABD TRAM1 TRAM2 TRAP1 TRIM28 TRIM4 TRIM59 TRPM4 TRRAP TSPAN15 TSPAN31 TSPO TTI1 TTYH3 TUBA1C TUBA4A TUBB TUBB3 TUBB4A TUBB4B TUBB6 TUBB8 TUBGCP2 TUBGCP3 TUBGCP4 TUBGCP5 TUFM TXN TXNDC5 TYK2 U2AF1 UBA1 UBAC2 UBAP2 UBAP2L UBE2G2 UBE2L3 UBE3C UBE4A UBIAD1 UBR4 UGCG ULK3 UNC93B1 UPP1 UQCC3 UQCR10 UQCRB UQCRC1 UQCRC2 UQCRH URB1 URB2 USE1 USP5 USP9X UTP20 VAC14 VAPA VAPB VARS1 VCL VCP VDAC1 VDAC2 VDAC3 VGF VIM VKORC1 VKORC1L1 VMA21 VPS18 VPS35 VPS35L WARS1 WASHC4 WASHC5 WDFY3 WEE1 WFS1 WLS WNT5A XPO1 XPO4 XPO5 XPO6 XPO7 XPOT XRCC5 XRCC6 XXYLT1 YARS1 YBX1 YES1 YIF1A YIF1B YIPF3 YIPF4 YIPF5 YIPF6 YME1L1 YTHDF2 YWHAB YWHAE YWHAG YWHAH YWHAQ YWHAZ ZDHHC13 ZDHHC21 ZDHHC24 ZDHHC6 ZHX2 ZMPSTE24 ZSWIM8 ZW10 ZWILCH

Column: oncotarget-11-535-s004.xlsx-Kinobeads-Unnamed_2
Genes (1261): AAK1 AARS1 ABCB1 ABCB6 ABCB8 ABCC1 ABCC3 ABCD3 ABL1 ABL2 ACAD10 ACAD11 ACAD9 ACADM ACADSB ACAT1 ACLY ACO2 ACOX3 ACTG1 ACTL6A ACTN1 ACTN4 ACTR2 ACVR1 ACVR1B ACVR2A ACVR2B ADCK1 ADCK5 ADRM1 AFG3L2 AGK AGPAT3 AGPS AHCY AHNAK AIFM2 AIMP2 AK2 AKAP8L AKAP9 AKR1A1 AKR1B1 AKR1B10 AKT1 AKT2 AKT3 ALDH1A1 ALDH1A2 ALDH1B1 ALDH2 ALDH3A2 ALDOA ALG1 ALG3 ALYREF ANKLE2 ANKRD30A ANP32A ANP32B ANXA1 ANXA4 ANXA5 AP2A1 AP2B1 APEX1 APH1A APOBEC3C APRT ARAF ARL1 ARL6IP5 ARPC2 ARPC3 ASNS ATAD3A ATAD3B ATG13 ATIC ATM ATP12A ATP13A1 ATP1B1 ATP2A2 ATP2B3 ATP5F1A ATP5F1B ATP5F1C ATP5IF1 ATP5MG ATP5MK ATP5PB ATP5PD ATP5PO ATP6AP2 ATP6V0A1 ATP6V0D1 ATP6V0D2 ATP6V1H ATP9B ATR AURKA AURKB AXL AZI2 B3GAT3 BAX BCAP31 BCLAF1 BLVRB BMP2K BMPR1A BMPR1B BMPR2 BRAF BRI3BP BST2 BUB1 BZW2 C1QBP C2CD5 C5orf34 CAB39 CABLES2 CACYBP CAD CALR CALU CAMK2B CAMK2D CAMK2G CAMKK2 CAMLG CAND1 CANX CAP1 CAPG CAPN1 CAPN2 CAPZA2 CAPZB CAT CAV1 CAVIN1 CBR1 CCAR2 CCDC127 CCNA2 CCNB1 CCNB2 CCNH CCNI CCNJL CCNK CCNQ CCNT1 CCNT2 CCT2 CCT3 CCT4 CCT5 CCT6A CCT7 CCT8 CD44 CD9 CDC37 CDC42 CDC42BPA CDC42BPB CDC5L CDC7 CDC73 CDIPT CDK1 CDK10 CDK12 CDK13 CDK14 CDK16 CDK17 CDK2 CDK3 CDK4 CDK5 CDK6 CDK7 CDK9 CDKL5 CDR2 CDS2 CEPT1 CERS2 CFAP263 CFL1 CHCHD3 CHCHD6 CHEK1 CHP1 CHPT1 CIP2A CISD2 CIT CKAP4 CKS1B CKS2 CLIC1 CLK2 CLK4 CLN6 CLTA CLTB CLTC CNBP CNIH4 CNN2 CNN3 CNST COG5 COG7 COPA COPB1 COPB2 COPG1 COPG2 COQ5 COQ8A COQ8B COX15 COX4I1 COX5A COX5B COX6B1 COX6C COX7A2 CPT1A CRELD1 CS CSE1L CSK CSNK1A1 CSNK1D CSNK1E CSNK1G1 CSNK1G2 CSNK1G3 CSNK2A2 CSNK2B CSRP1 CTNNA1 CTNNB1 CTPS1 CTSB CTSD CYB5D2 CYB5R3 CYBA CYC1 CYCS CYRIB DAD1 DAP3 DAPK3 DAZAP1 DBN1 DCAF7 DCK DCTPP1 DDB1 DDOST DDR1 DDX1 DDX17 DDX20 DDX21 DDX24 DDX5 DDX6 DECR1 DEK DERL1 DHCR7 DHRS3 DHX15 DHX30 DHX9 DLAT DLD DLST DMPK DNAJA1 DNAJA2 DNAJA3 DNAJC10 DNAJC19 DNAJC9 DNPEP DPM1 DPY19L1 DSC1 DSG1 DSP DYM DYNC1H1 DYNC1I2 DYNC1LI2 DYNLL1 DYNLL2 DYNLT1 DYRK1A DYRK1B EBP ECHS1 EEA1 EEF1D EEF1G EEF2 EGFR EI24 EIF2AK1 EIF2S1 EIF3A EIF3B EIF3D EIF3E EIF3F EIF3I EIF3J EIF3L EIF4B EIF4G1 EIF6 ELAVL1 ELOC ELOVL1 ELOVL5 EMC1 EMC2 EMC7 EMD ENDOD1 ENO1 EPHA2 EPHA7 EPHB2 EPHB4 EPRS1 ERCC2 ERGIC1 ERH ERLIN1 ERLIN2 ERMP1 ERP29 ERP44 ESD ESYT1 ESYT2 ETFA EZR FADS1 FAM167A FAM89A FAM89B FARSA FARSB FASN FBL FECH FER FGF2 FGFR1 FH FIBP FITM2 FKBP10 FKBP4 FLNA FLNC FLOT1 FLOT2 FN1 FN3K FN3KRP FRK FSCN1 FUBP1 G3BP1 G3BP2 G6PD GAK GANAB GAPDH GAPVD1 GART GCDH GCN1 GDI2 GEMIN4 GEMIN5 GET1 GFPT1 GGCX GLUL GLYR1 GNB1 GOLIM4 GOLT1B GOT1 GOT2 GPAT4 GPI GPNMB GPR180 GPRC5A GSK3A GSK3B GSKIP GSTO1 GSTP1 GTF2F2 H1-0 H1-10 H1-5 H4C1 HACD2 HACD3 HADHA HADHB HAT1 HBB HBZ HCCS HDAC6 HEATR1 HIGD1A HINT1 HKDC1 HLA-A HLA-F HM13 HMGN2 HMOX2 HNRNPA0 HNRNPA1 HNRNPA2B1 HNRNPA3 HNRNPAB HNRNPC HNRNPD HNRNPDL HNRNPF HNRNPH1 HNRNPH2 HNRNPH3 HNRNPK HNRNPL HNRNPM HNRNPR HNRNPU HNRNPUL1 HP1BP3 HSD17B10 HSD17B2 HSD17B4 HSDL2 HSP90AA1 HSP90AB1 HSP90B1 HSPA1A HSPA4 HSPA5 HSPA8 HSPA9 HSPB1 HSPD1 HSPE1 HSPH1 IARS1 IARS2 ICMT IGF1R IGF2BP2 IGF2BP3 IGSF10 IKBKE ILF2 ILF3 ILK IMMT INCENP INSR IPO11 IPO5 IPO7 IPO9 IQGAP1 IRAK1 IRAK3 IRAK4 ITGA3 ITGA4 ITGB1 ITGB3 ITGB4 ITPR3 JAK1 JAK2 JUP KARS1 KAT8 KDELR1 KDELR2 KDELR3 KHDRBS1 KHK KHSRP KNTC1 KPNB1 KRT18 KRT6B KRT8 KTN1 LACTB LAMC3 LAMP1 LANCL2 LARS1 LASP1 LATS1 LATS2 LBR LCK LCP1 LDHA LDHB LEPROT LGALS1 LGALS3 LGMN LIMK1 LIMK2 LMAN1 LMAN2 LMBRD2 LMNA LMNB1 LMNB2 LONP1 LPCAT3 LRP1 LRPPRC LRRK2 LTN1 LURAP1 LUZP1 LYN LYPLA2 MAGT1 MAP1B MAP2K1 MAP2K2 MAP2K3 MAP2K4 MAP2K5 MAP3K1 MAP3K11 MAP3K15 MAP3K2 MAP3K20 MAP3K3 MAP3K4 MAP3K5 MAP3K6 MAP4 MAP4K2 MAP4K3 MAP4K4 MAP4K5 MAPK1 MAPK11 MAPK14 MAPK15 MAPK3 MAPK7 MAPK8 MAPK9 MARCKS MARK1 MARK2 MARK3 MARK4 MAT2A MATR3 MBNL1 MBOAT7 MCM2 MCM3 MCM5 MCM6 MCM7 MCU MDH1 MDH2 MED23 MED24 MELK MET MGST1 MGST3 MICOS13 MIF MKRN3 MLEC MLF2 MNAT1 MON2 MOV10 MPDU1 MRPL13 MRPL46 MRPS22 MRPS24 MRPS25 MRPS27 MRPS28 MRPS31 MRPS9 MSH3 MSN MT-CO2 MT-ND1 MT-ND4 MTCH2 MTHFD1 MTOR MTPN MTX2 MVP MXRA5 MYADM MYBBP1A MYEF2 MYH10 MYH9 MYL6 MYLK MYO1B MYOF NAP1L1 NCBP2 NCCRP1 NCKAP1 NDC1 NDUFA11 NDUFB10 NDUFB9 NDUFS1 NDUFS2 NDUFS3 NDUFS6 NDUFV1 NDUFV2 NEK1 NEK2 NEK3 NEK9 NF1 NLK NLRX1 NNT NOLC1 NONO NOP2 NOP56 NPM1 NQO1 NQO2 NSF NT5DC2 NUAK1 NUAK2 NUCLEOLIN NUDT14 NUMA1 NUP107 NUP155 NUP160 NUP188 NUP205 NUP210 NUP85 NUP93 OCIAD2 OGDH OPA1 ORMDL3 OSBPL3 OSBPL6 OSGEP OSTC OXA1L P4HA1 P4HB PA2G4 PABPC1 PABPC4 PAICS PAK4 PARD6B PARP1 PARP16 PCBP1 PCNA PDCD11 PDCD6 PDCD6IP PDE12 PDE6D PDHA1 PDHB PDHX PDIA3 PDIA4 PDIA6 PDXK PEX1 PEX11B PEX26 PEX3 PEX6 PFKL PFKP PFN1 PFN2 PGAM5 PGD PGK1 PGLS PHB1 PHB2 PHGDH PHKA1 PHKA2 PHKB PHKG2 PI4KA PICALM PIGO PIGS PIGU PIK3C2B PIK3C3 PIM1 PIP4K2C PIWIL1 PKM PKMYT1 PKN1 PKN2 PKN3 PLAA PLEC PLGRKT PLK1 PLK2 PLK4 PLOD1 PLP2 PLPBP PMPCA POLR2E PON2 PPHLN1 PPIA PPIB PPM1A PPM1B PPM1G PPP2R1A PPP4R2 PPT1 PRDX1 PRDX2 PRDX3 PRDX4 PRDX6 PRKAA1 PRKAA2 PRKAB1 PRKAB2 PRKACA PRKACB PRKAG1 PRKAG2 PRKAR2A PRKCA PRKCD PRKCI PRKCSH PRKCZ PRKD2 PRKD3 PRKDC PRPF19 PRSS3 PSAT1 PSMA1 PSMA2 PSMA3 PSMA4 PSMA5 PSMA6 PSMB1 PSMB2 PSMB3 PSMB5 PSMB6 PSMC1 PSMC2 PSMC3 PSMC4 PSMC5 PSMC6 PSMD1 PSMD12 PSMD13 PSMD14 PSMD2 PSMD3 PSMD6 PSMD8 PSME1 PSME2 PTBP1 PTDSS1 PTGES3 PTK2 PTK7 PTMA PTMS PUM1 PUM2 PUM3 PURA PURB PYCR1 PYCR2 PYCR3 PYGB PYGL RAB10 RAB14 RAB21 RAB2A RAB5A RAB5C RAB7A RAB8A RABL3 RACK1 RAN RANBP1 RARS1 RASSF1 RASSF2 RASSF3 RB1CC1 RBBP4 RBM14 RBM3 RBX1 RCC2 RCN1 RDH10 RDX RELN RER1 RFT1 RINT1 RIOK2 RIPK2 RNF121 RNH1 RNPEP ROCK1 ROCK2 ROMO1 RPA1 RPA2 RPA3 RPL10 RPL10A RPL11 RPL12 RPL13 RPL13A RPL14 RPL15 RPL17 RPL18A RPL19 RPL21 RPL22 RPL22L1 RPL23 RPL23A RPL24 RPL27 RPL27A RPL28 RPL3 RPL30 RPL31 RPL34 RPL35 RPL35A RPL36 RPL37A RPL38 RPL4 RPL5 RPL6 RPL7 RPL7A RPL8 RPL9 RPLP1 RPLP2 RPN1 RPN2 RPS10 RPS11 RPS12 RPS13 RPS14 RPS15 RPS15A RPS16 RPS18 RPS19 RPS2 RPS20 RPS21 RPS23 RPS24 RPS25 RPS27 RPS27L RPS28 RPS29 RPS3 RPS3A RPS4X RPS5 RPS6KA1 RPS6KA3 RPS6KA4 RPS6KA5 RPS6KA6 RPS7 RPS8 RRBP1 RSU1 RTCB RTL1 RTN3 RTN4 RUVBL1 RUVBL2 S100A10 S100A11 S100A2 S100A6 SAAL1 SACK1H SAMM50 SAV1 SCAMP1 SCAMP3 SCAMP4 SCN10A SCRN1 SDHA SDHB SEC11A SEC22B SEC23A SEC61A1 SEC61A2 SEC61B SELENOI SERBP1 SERPINH1 SETDB1 SF3B1 SF3B2 SF3B3 SFN SFPQ SFXN1 SFXN2 SFXN3 SHMT2 SIGMAR1 SIK1 SIK2 SLC16A3 SLC1A3 SLC1A5 SLC25A1 SLC25A10 SLC25A11 SLC25A12 SLC25A13 SLC25A17 SLC25A24 SLC25A3 SLC25A4 SLC25A40 SLC25A5 SLC25A6 SLC2A1 SLC30A6 SLC30A7 SLC33A1 SLC35B2 SLC35B3 SLC38A1 SLC39A1 SLC39A10 SLC39A14 SLC39A7 SLC3A2 SLC4A4 SLC7A1 SLC7A5 SLK SLMAP SMC2 SMIM7 SMPD4 SMTN SND1 SNRNP200 SNRPA1 SNRPD2 SNRPD3 SNRPE SNRPF SNU13 SNX2 SOAT1 SPATA1 SPCS2 SPCS3 SPNS1 SPR SPTAN1 SPTB SPTBN1 SPTLC1 SPTLC2 SQOR SQSTM1 SRC SRP14 SRP54 SRP9 SRRM2 SRSF1 SRSF3 SRSF6 SRSF7 SRSF9 SSB SSBP1 SSR1 SSR3 SSR4 SSRP1 ST7 STARD3NL STAU1 STIP1 STK10 STK11 STK16 STK17A STK3 STK33 STK35 STK36 STK38 STK4 STMN2 STOM STOML2 STON2 STRADA STRADB STT3A STT3B STXBP1 SUB1 SUCLG2 SUN2 SUPT16H SURF4 SYK SYNCRIP SYNE2 SYNGR1 SYVN1 TAGLN2 TALDO1 TANK TAOK1 TAOK2 TAOK3 TAP1 TARBP1 TARDBP TAS1R3 TBATA TBK1 TBKBP1 TCIRG1 TCP1 TEC TECR TESK1 TESK2 TEX10 TFG TFRC TGFBR1 TGFBR2 TGM2 THADA THEM6 THOP1 TIA1 TIAL1 TIMM50 TIMM9 TIMMDC1 TKT TLN1 TM7SF2 TM9SF1 TM9SF2 TM9SF3 TM9SF4 TMCO1 TMED10 TMED2 TMED4 TMED9 TMEM120A TMEM120B TMEM147 TMEM161A TMEM209 TMEM245 TMEM258 TMEM33 TMEM43 TMEM94 TMPO TNIK TNK2 TNPO1 TNPO2 TNPO3 TNS3 TOMM22 TOP1 TP53RK TPI1 TPP1 TPP2 TPR TRA2B TRAF7 TRAM1 TRAP1 TRIM28 TRIM59 TRMT1L TTC14 TTN TUBA4A TUBB TUBB4A TUBB4B TUBB6 TUBGCP2 TUBGCP3 TUFM TXN TXNDC5 TYK2 TYRO3 U2AF1 UBA1 UBAP2 UBAP2L UBE2V2 UCHL1 UHMK1 ULK1 ULK3 ULK4 UNC93B1 UPP1 UQCC3 UQCRC1 UQCRC2 URB1 URB2 UTP20 VAC14 VAPA VAPB VARS1 VCP VDAC1 VDAC2 VDAC3 VIM VKORC1L1 VMA21 WARS1 WASHC5 WDR44 WDR5 WEE1 WFS1 XPO1 XPO5 XPO6 XPO7 XPOT XRCC5 XRCC6 XXYLT1 YES1 YIF1A YIPF5 YTHDF2 YWHAB YWHAE YWHAG YWHAH YWHAQ YWHAZ ZC3HAV1 ZDHHC6 ZW10
